Paper: PMC13550818
Source: Rummagene, which extracts columns of genes from supplementary tables. Genes are given as human symbols even where the study used another organism, and not in the table's order.

Column: IUB-78-0-s003.docx-0-Genes
Genes (8): B2M BAX CDH1 ITGB1 MMP13 MMP14 MMP2 MMP9
